Paper: PMC13720001
Gene lists read by software from the paper's tables and supplementary files (Rummagene). Names were converted to human gene symbols, whatever the organism studied; row order is not kept.

Column: v1.xml-Table_1-Gene; 41531_2026_1462_MOESM2_ESM.xlsx-S3-Gene
Genes (7): GBA1, PARK7, PINK1, PLA2G6, PRKN, SNCA, SYNJ1

Column: 41531_2026_1462_MOESM2_ESM.xlsx-S2-Gene_Name
Genes (96): ADCY5, ADORA1, ANO10, ANO3, AOPEP, ATP13A2, ATP1A3, ATP6AP2, ATXN2, C19orf12, CACNA1A, CHCHD2, CP, CSF1R, CSMD1, DAGLB, DCTN1, DNAJC13, DNAJC6, EIF2AK2, EIF4G1, FBXO7, FTL, GBA1, GCH1, GIGYF2, GLB1, GNAL, GRN, HPCA, HTRA2, JAM2, KCNA1, KCTD17, KMT2B, LRP10, LRRK2, MAPT, MYORG, NKX2-1, NR4A2, NUS1, PANK2, PARK7, PARL, PDE10A, PDGFB, PDGFRB, PDHA1, PDYN, PINK1, PLA2G6, PLXNA4, PNKD, PODXL, PRKAR1B, PRKN, PRKRA, PRRT2, PSAP, PSMF1, PTPA, PTRHD1, PTS, QDPR, RAB32, RAB39B, RIC3, SGCE, SLC1A3, SLC20A2, SLC2A1, SLC30A10, SLC41A1, SLC6A3, SNCA, SNCAIP, SPG11, SPR, SYNJ1, TAF1, TBP, TH, THAP1, TMEM230, TNK2, TNR, TOR1A, TRPM7, UCHL1, VAC14, VPS13C, VPS16, VPS35, WDR45, XPR1

Column: 41531_2026_1462_MOESM2_ESM.xlsx-S4-Gene
Genes (57): ASXL3, BAG3, BIN3, BRIP1, BST1, CAMK2D, CHD9, CHRNB1, CLCN3, CRHR1, CRLS1, CTSB, DLG2, DNAH17, DYRK1A, ELOVL7, FAM171A2, FAM47E, FBRSL1, FCGR2A, FGF20, GAK, GALC, GBF1, GPNMB, HIP1R, HLA-DRB5, IGSF9B, INPP5F, IP6K2, ITGA8, ITPKB, LRRK2, MAP4K4, MBNL2, MCCC1, MED12L, MEX3C, MIPOL1, NOD2, PAM, PMVK, RAB29, RETREG3, RIMS1, RPS6KL1, SCAF11, SCARB2, SETD1A, SIPA1L2, SPPL2B, SYT17, TMEM175, TRIM40, UBAP2, UBTF, VPS13C

Column: 41531_2026_1462_MOESM2_ESM.xlsx-S5-Gene
Genes (27): ATXN2, CHCHD2, CSMD1, DNAJC13, EIF4G1, GBA1, GCH1, GRN, LRP10, LRRK2, MAPT, NR4A2, NUS1, PDYN, PNKD, PRRT2, PSAP, RIC3, SGCE, SNCA, SNCAIP, SPG11, TBP, TMEM230, TRPM7, UCHL1, VPS13C

Column: 41531_2026_1462_MOESM2_ESM.xlsx-S6-Gene
Genes (9): AOPEP, ATXN2, CP, DNAJC6, FBXO7, MYORG, SPG11, TH, VPS13C

Column: 41531_2026_1462_MOESM2_ESM.xlsx-S7-Gene
Genes (24): ADCY5, ANO10, ANO3, AOPEP, CACNA1A, CP, GCH1, GLB1, GNAL, HPCA, JAM2, KCNA1, KCTD17, KMT2B, MYORG, NKX2-1, PDE10A, PDGFB, PDGFRB, PDHA1, SLC20A2, TH, VPS16, XPR1

Column: 41531_2026_1462_MOESM2_ESM.xlsx-S8-Gene
Genes (975): AAAS, AAGAB, AARS1, ABCA13, ABCA2, ABCA3, ABCA4, ABCB4, ABCB6, ABCC8, ABCD4, ABCG5, ABCG8, ABHD12, ACADS, ACADVL, ACAN, ACO2, ACOX1, ACSF3, ACTN2, ADA2, ADAM9, ADAMTS1, ADAMTS17, ADAMTS2, ADAMTS9, ADAMTSL2, ADAMTSL4, ADGRE2, ADGRG1, ADGRG6, ADGRV1, ADSL, ADSS1, AFG2A, AGBL5, AGK, AGL, AGPAT2, AGRN, AGT, AHI1, AHR, AK2, AKAP9, AKR1C2, ALDH1B1, ALDH3A2, ALDOA, ALG2, ALG3, ALG8, ALK, ALOX12B, ALPI, ALPK2, ALPK3, AMPD1, ANK3, ANKS6, ANKZF1, ANO10, ANO3, AP3B1, AP4B1, AP4M1, AP5Z1, APC, APOB, APOL1, APTX, ARFGEF2, ARG1, ARHGAP9, ARHGEF10, ARHGEF15, ARSB, ARSG, ARSI, ASAH1, ASPH, ATF6, ATM, ATP2C2, ATP6V0A4, ATP6V1B1, ATP8A2, ATPAF2, AUH, AXIN2, BACH2, BAP1, BBS1, BBS2, BCHE, BCKDK, BHLHA9, BICD2, BMP4, BPTF, BRAT1, BRCA1, BRCA2, BRIP1, BTD, BUB1B, C3, C5, C6, C8B, C9, CA4, CACNA1A, CACNA1C, CACNA1D, CACNA1E, CACNA1G, CACNA1H, CACNA1S, CACNA2D4, CAD, CALR3, CAMTA1, CAPN3, CARD11, CARD14, CARD9, CARMIL2, CARS2, CASP10, CAST, CATSPER1, CATSPER2, CBL, CC2D1A, CC2D2A, CCDC39, CCDC40, CCT5, CD27, CD36, CD3D, CD55, CDAN1, CDC14A, CDH1, CDH15, CDH2, CDH3, CDK11A, CDT1, CEP152, CEP164, CEP19, CEP250, CEP290, CETP, CFAP144, CFAP410, CFAP418, CFAP53, CFHR1, CFHR5, CFTR, CHAT, CHD7, CHD8, CHEK2, CHIT1, CHMP1A, CHRNB1, CHRND, CHRNG, CHST14, CHSY1, CIITA, CIZ1, CLCN6, CLCN7, CLCNKA, CLIP1, CLN5, CLPB, CNGB1, CNTN1, CNTN2, CNTNAP2, COG6, COG8, COL11A1, COL12A1, COL17A1, COL18A1, COL1A2, COL2A1, COL3A1, COL4A4, COL5A1, COL5A2, COL6A1, COL6A2, COL6A3, COL7A1, COL9A1, COL9A3, COQ8A, COX6A1, CP, CPA6, CPAP, CPLANE1, CPT1A, CR2, CRAT, CREB3L1, CREBBP, CRPPA, CRYBB1, CRYGC, CSRP3, CTC1, CTNNA1, CTNNA3, CTRC, CTSA, CTSC, CTSK, CUBN, CUL7, CWC27, CYBA, CYP11B1, CYP27B1, CYP2R1, CYP4F22, CYP4V2, DBH, DCAF8, DCHS1, DCLRE1C, DDB2, DDC, DDX11, DHDDS, DHX32, DIAPH1, DICER1, DIS3L2, DNAAF1, DNAAF11, DNAAF2, DNAAF5, DNAH1, DNAH10, DNAH11, DNAH5, DNAH6, DNAH8, DNAH9, DNAI1, DNAJB13, DNAJC17, DNASE1, DNM2, DOCK6, DOCK7, DOCK8, DPM1, DPYD, DPYS, DRC4, DSC2, DSCAML1, DSG2, DSP, DST, DSTYK, DTHD1, DTNA, DTNBP1, DYM, DYNC2H1, DYSF, EARS2, ECI1, EFEMP2, EFHC1, EFL1, EGR2, EHHADH, EHMT1, EIF2B3, ELP1, EMC1, EP300, EPB41, EPCAM, EPG5, EPHA2, EPRS1, ERBB2, ERBIN, ERCC5, ESCO2, ESPN, ETS1, EVC, EVC2, EYS, F13B, F5, F7, FAM161A, FAM186B, FANCA, FANCD2, FANCE, FANCI, FANCM, FASN, FASTKD2, FAT1, FAT4, FBN1, FBN2, FBN3, FBXL4, FCHO1, FCSK, FERMT1, FGD4, FGFR1, FGFRL1, FHOD3, FIGLA, FKBP6, FKTN, FLNB, FLNC, FMN1, FMO3, FOXN1, FREM1, FREM2, FSCN2, FSIP2, FTCD, FUCA1, FZD2, GAA, GABBR2, GABRA6, GAL, GALE, GALNT12, GALT, GAMT, GATA5, GBA2, GCM2, GCNT2, GDF3, GDF6, GEMIN4, GEMIN5, GFI1B, GGT1, GJB3, GJC2, GLI2, GLIS3, GLYCTK, GMPPA, GMPPB, GNAT2, GNB3, GNB5, GNPTAB, GORAB, GOSR2, GP1BA, GPBAR1, GPHN, GRHPR, GRIN2A, GRIP1, GRM6, GSDME, GSN, GSS, GTF2E2, GUCA1A, GUCY2C, GUF1, H6PD, HACD1, HADHA, HAL, HARS1, HAVCR2, HERC1, HERC2, HEXB, HGSNAT, HLA-DRB1, HMCN1, HMOX1, HMX1, HNF1A, HPDL, HPS4, HPS5, HR, HRAS, HSPG2, HYDIN, IER3IP1, IFT140, IFT172, IFT54, IFT81, IGHMBP2, IGLL1, IKBKB, IL12RB2, IL17RC, IL1RN, IL23R, IL2RA, IL36RN, IL6R, INF2, INPP5E, INSR, IRF8, ITCH, ITGA2B, ITGA7, ITGB2, ITGB4, ITK, ITPR1, IVD, JAK3, KANK1, KANK2, KATNAL2, KBTBD13, KCNA2, KCNB1, KCNH2, KCNJ5, KCNQ4, KCNV2, KHK, KIAA1549, KIF14, KIF1A, KIF1B, KIF7, KISS1R, KIT, KLHL40, KMT2A, KMT2C, KNL1, KPNA7, L2HGDH, LAMA2, LAMA3, LAMB1, LAMB2, LAMB3, LAMC2, LAMC3, LARGE1, LARS2, LBR, LCA5, LEPR, LFNG, LHX8, LIPC, LITAF, LMAN1, LONP1, LOXHD1, LRBA, LRP4, LRP5, LRPPRC, LRRC56, LRSAM1, LRTOMT, LTBP2, LTBP3, LYN, LYST, LZTR1, MACF1, MALT1, MANBA, MAP2K2, MAP3K14, MARS2, MASP2, MCCC2, MCM3AP, MCPH1, MECR, MED23, MEFV, MEGF10, MEGF9, MERTK, MET, MFN2, MFRP, MKS1, MLH1, MMP20, MMP9, MOCS1, MORC2, MPDZ, MRE11, MRTFA, MS4A1, MSH2, MSH3, MSH6, MSTO1, MTMR2, MTRR, MUSK, MUTYH, MYBPC3, MYH2, MYH3, MYH6, MYH7, MYH7B, MYL3, MYLK2, MYLK3, MYO15A, MYO18A, MYO18B, MYO3A, MYO5B, MYO7A, MYOM1, MYOM2, MYORG, NAGA, NAGLU, NALCN, NAXD, NBAS, NBEAL2, NBN, NCF2, NCF4, NDRG1, NDST1, NDUFA9, NDUFAF1, NDUFS2, NDUFS4, NDUFV2, NEBL, NECAP1, NECTIN1, NF1, NF2, NHERF1, NHLRC1, NIBAN1, NIPBL, NKX2-6, NOD2, NOP10, NOTCH1, NOTCH3, NPAT, NPC1, NPHP4, NPHS2, NPR2, NPRL3, NQO1, NR2E3, NRL, NTHL1, NTRK1, NUP155, NUP160, OBSCN, OBSL1, OCA2, ODAD2, ODAD4, OPLAH, OSBPL2, OTOA, OTOF, OTOG, OTOGL, OTULIN, P2RX5, P3H1, P3H2, PACS2, PALB2, PALLD, PAM16, PARN, PATJ, PAX1, PC, PCDH15, PCK1, PCLO, PCNT, PCSK9, PCYT2, PDE6A, PDE6B, PDGFRA, PDSS1, PDX1, PDZD7, PEX10, PEX16, PEX19, PEX2, PEX5, PEX6, PGM1, PHF21A, PHYH, PIEZO1, PIGG, PIGM, PIGN, PIGO, PIGQ, PIGT, PIK3CD, PISD, PITRM1, PKD1, PKHD1, PKLR, PKP2, PLAA, PLCB1, PLEC, PLEKHG5, PLEKHM2, PLK4, PLOD1, PLOD3, PMS2, PNP, PNPLA2, PNPLA6, POLE, POLG, POLR1C, POMGNT1, POMGNT2, POMK, POMT1, POPDC1, POR, POT1, PPM1K, PPT1, PRDM13, PRDM16, PRDM5, PREPL, PRIMA1, PRKDC, PROK2, PRPF3, PRPF4, PRPH2, PRSS1, PSEN2, PSMB8, PSPH, PSTPIP1, PTCH2, PTPN22, PTPN23, PTPRD, PUS1, PYGL, PYGM, QARS1, QRICH2, RAB19, RAB28, RAB3GAP2, RAD50, RAD51D, RAD54L, RAI1, RAPSN, RARS1, RASA1, RAX2, RBM20, RBSN, RD3, REC8, RECQL4, RELN, RERE, REST, RET, RFC1, RIMS1, RIN2, RINT1, RIPK4, RNASEH2A, RNASEL, ROBO3, ROGDI, RORB, RP1L1, RPGRIP1, RPGRIP1L, RPL5, RPS20, RPS6KC1, RTEL1, RTN4IP1, RUNX1, RUNX2, RUSC2, RXFP2, RYR2, RYR3, SACS, SAG, SAMD11, SAMD9L, SBF1, SBF2, SCARB2, SCN10A, SCN11A, SCN4A, SCN4B, SCN5A, SCP2, SDCCAG8, SDHA, SDHC, SEC24D, SEMA3E, SEMA4A, SEMA4D, SERAC1, SERPINA1, SERPINI1, SETD1A, SETD1B, SETD2, SETX, SGCB, SGCG, SH3PXD2B, SH3TC2, SHOC2, SI, SLC10A1, SLC10A2, SLC11A2, SLC12A1, SLC12A3, SLC12A5, SLC12A6, SLC18A2, SLC1A1, SLC22A4, SLC24A1, SLC25A13, SLC25A26, SLC26A1, SLC26A2, SLC26A3, SLC26A4, SLC2A10, SLC2A9, SLC38A8, SLC39A13, SLC39A7, SLC4A1, SLC52A2, SLC5A7, SLC6A20, SLC6A5, SLC7A14, SLC7A7, SLC9A1, SLCO1B3, SLCO5A1, SLURP1, SLX4, SMAD6, SMARCA2, SMCHD1, SNRNP200, SNTA1, SORL1, SOX8, SPARC, SPEF2, SPEG, SPINK5, SPP2, SPTB, SPTBN2, SPTLC2, ST3GAL3, STAC3, STAT5B, STIL, STK36, STN1, STRADA, STX11, STX3, STXBP2, SUCLA2, SUCLG1, SUGCT, SUOX, SURF1, SYNE1, SYNE2, SYNGAP1, SYT2, SZT2, TALDO1, TANGO2, TAP2, TAPT1, TAT, TBCD, TBCK, TBK1, TBX15, TBX6, TCF20, TCIRG1, TCN2, TCOF1, TCTN1, TEAD1, TECRL, TEK, TELO2, TENM4, TET3, TG, TGFBR2, TGFBR3, TICAM1, TINF2, TJP1, TJP2, TMC1, TMC6, TMC8, TMEM127, TMEM138, TMEM231, TMEM237, TMEM38B, TMEM70, TMPO, TMPRSS3, TNFAIP3, TNFRSF11B, TNFRSF13B, TNFRSF1A, TNFRSF4, TNFSF12, TNS2, TNXB, TONSL, TOP2B, TOP3A, TPK1, TPP1, TRAF3IP2, TRAPPC3, TRAPPC4, TRAPPC9, TRDN, TRIM32, TRIM71, TRIOBP, TRIP11, TRPM1, TRPM6, TSC2, TSEN2, TSEN54, TSPEAR, TTC19, TTC7A, TTLL5, TTR, TUBA8, TUBB8, TUBGCP6, TWNK, TYK2, TYRP1, UCP2, UGT1A8, UNC13D, UNC45A, UNC80, UPB1, UROD, UROS, USH1C, USH1G, USH2A, USP45, VARS2, VMA12, VPS13B, VPS13D, VPS16, VPS45, VPS53, VSX2, VWF, WASHC4, WASHC5, WDPCP, WDR19, WDR35, WDR81, WFS1, WNK1, WNT1, WRN, WT1, WWOX, XDH, XRCC2, ZAP70, ZCCHC8, ZFPM2, ZFYVE26, ZHX3, ZNF142, ZNF335, ZNF341, ZNF423, ZNF469, ZNF513, ZNF778, ZSWIM6

Column: 41531_2026_1462_MOESM2_ESM.xlsx-S9-Gene
Genes (58): AARS2, ABCA4, ACADM, ACSF3, ADAR, AFG2A, ASL, ATM, ATP7B, BSN, CDKN2A, CFTR, CLCN1, CRB1, CRPPA, CYP19A1, CYP4V2, DHX37, DNAAF1, DNMT3A, DPAGT1, DSG2, DUOX2, DYSF, FANCA, GALC, GALT, GCDH, GLDC, GLE1, GLIS3, IDUA, KCNQ1, MTHFR, MUSK, MYO15A, NAGA, NTRK1, OAT, OLFML2B, PEX7, PPT1, RAD51D, RELN, SCN5A, SLCO1B1, SMARCA2, SMPD1, TDP1, TMEM126A, TMPRSS3, TRNT1, TSHR, TUBB8, UGT1A1, USH1G, WFS1, WNT10A

Column: 41531_2026_1462_MOESM2_ESM.xlsx-S12-Gene
Genes (67): AHNAK2, ALG1L2, AMDHD1, ANP32B, ARMS2, ATP13A4, BORCS8-MEF2B, CHD2, CUL4B, DHDH, DMD, DNAH14, DNAH5, DNAJB1, ESCO2, FAM110D, FAM149A, FLI1, FSTL4, FUT2, GBP3, GDAP1, GSDMD, IGFL3, KRT77, KRTAP9-7, LCE3B, MAGEC1, MAGT1, MOXD1, MUC22, MUC4, NR1H2, OPRM1, OR56B2, OR8G1, PPP1R12C, PSG7, RAB21, RSPH14, SBK2, SCUBE1, SEC14L1, SFXN2, SIRAL2, SLC25A24, SULT2A1, SULT6B1, TBCD, TF, TMBIM4, TMEM106B, TPTE2, TRIM48, TRIM52, TUBA3E, UBE2E3, UGGT1, UGT2B17, VGLL4, VSTM1, ZDHHC24, ZNF185, ZNF385D, ZNF480, ZNF718, ZNF880

Column: 41531_2026_1462_MOESM2_ESM.xlsx-S14-out
Genes (2042): A3GALT2, AADACL3, AAGAB, AARS1, AASDH, ABAT, ABCA1, ABCA12, ABCA6, ABCA7, ABCB11, ABCB5, ABCC3, ABCC4, ABCD4, ABCG4, ABCG5, ABHD1, ABITRAM, ABRA, ACAA1, ACAA2, ACCS, ACIN1, ACKR1, ACLY, ACOD1, ACOT2, ACOT8, ACP1, ACP6, ACR, ACSF3, ACSM2B, ACSM3, ACSM4, ACTN1, ACTN3, ACTR1B, ACTR3C, ACVR2B, ADA2, ADAM20, ADAM21, ADAM22, ADAMTS1, ADAMTS13, ADAMTS14, ADAMTS19, ADAMTS5, ADAMTSL3, ADAR, ADARB1, ADAT3, ADCY2, ADCY4, ADGRA2, ADGRF1, ADGRG7, ADGRL3, ADH1B, ADH4, ADI1, ADIPOQ, ADORA2B, ADPRHL1, ADRA1D, AFM, AFMID, AGBL4, AGGF1, AGK, AGMAT, AGPAT2, AGXT2, AIFM2, AKR1D1, ALDH16A1, ALDH1L1, ALDH2, ALDH3B2, ALG1L2, ALOX15B, ALOXE3, ALS2, ALS2CL, ALX4, AMPD1, AMY2B, AMZ1, ANAPC11, ANG, ANGPTL2, ANGPTL4, ANKK1, ANKMY1, ANKMY2, ANKRA2, ANKRD34A, ANKRD34B, ANKRD36, ANKRD36B, ANKRD44, ANKRD49, ANKRD53, ANKUB1, ANKZF1, ANTKMT, ANXA10, AOAH, AOC3, AP3B1, AP4E1, APBB2, APIP, APOBEC3C, APOL1, APOL2, APOL3, APOL4, APP, AQP1, AQP9, AREL1, ARFIP1, ARG1, ARHGAP1, ARHGAP21, ARHGDIA, ARHGDIB, ARHGEF10L, ARHGEF11, ARHGEF16, ARHGEF38, ARHGEF4, ARID3C, ARL5A, ARL6IP6, ARL9, ARMC2, ARMC3, ARMC9, ARMH3, ARRDC3, ART5, ASB10, ASB8, ASCC3, ASGR2, ASIC3, ASL, ASPDH, ASTL, ATE1, ATF6, ATG16L2, ATG4D, ATG9B, ATL2, ATOH8, ATP12A, ATP13A3, ATP2A3, ATP2C1, ATP5MC2, ATP5ME, ATP5PD, ATP6V1C2, ATP6V1E2, ATP6V1H, ATP8B4, ATP9A, ATPAF2, ATRAID, ATXN1, ATXN2, AVPR1B, AZGP1, B3GLCT, B9D1, BAG2, BAZ2B, BBS2, BBS5, BCHE, BCKDHB, BCKDK, BDKRB1, BDKRB2, BDNF, BEAN1, BFSP1, BHLHE22, BHLHE23, BIN1, BIRC6, BKGD, BLOC1S1, BLTP3B, BLVRB, BMAL1, BMP2, BMP3, BMP7, BMPR2, BPGM, BPIFB2, BRD1, BRD10, BRI3, BRMS1L, BTBD3, BTN2A1, BTN3A1, BYSL, C11orf65, C16orf96, C1QBP, C1QL2, C1QTNF1, C1S, C1orf146, C1orf159, C22orf31, C22orf39, C2CD2, C2CD3, C3AR1, C4orf33, C4orf51, C4orf54, C6orf118, C6orf163, C6orf58, C7orf57, C8orf58, C9orf50, CA4, CA6, CABIN1, CABP5, CACNA1H, CACNG1, CACNG6, CADPS, CAGE1, CALCOCO1, CALCR, CALHM1, CALR3, CAMK2D, CAMTA1, CAPG, CAPN2, CAPS2, CARNMT1, CASKIN1, CASP10, CASP7, CATSPER3, CATSPER4, CAV2, CAVIN4, CBLN3, CBR1, CBR4, CBY2, CC2D1A, CC2D2A, CC2D2B, CCBE1, CCDC102B, CCDC110, CCDC142, CCDC181, CCDC182, CCDC185, CCDC24, CCDC33, CCDC39, CCDC66, CCDC69, CCDC7, CCDC70, CCDC73, CCDC74A, CCDC88C, CCDC93, CCKAR, CCN2, CCNB2, CCNJL, CCR8, CCT4, CCT5, CCT6B, CD109, CD151, CD160, CD1A, CD1D, CD209, CD300LB, CD93, CD96, CDADC1, CDAN1, CDC42EP1, CDCA4, CDH1, CDH26, CDHR4, CDK10, CDK5R1, CDKL1, CDKN2A, CDX1, CEACAM16, CEACAM6, CEACAM8, CEBPZ, CELA3A, CELSR3, CENPC, CENPK, CENPP, CEP19, CEP290, CEP350, CEP57, CEP57L1, CEP76, CEP85, CERS6, CES4A, CFAP119, CFAP44, CFAP46, CFAP53, CFAP92, CFAP99, CHD3, CHD5, CHD8, CHEK2, CHORDC1, CHRDL2, CHRNA1, CHRNA6, CHRNB2, CHST1, CHST2, CHST8, CHTF8, CIAO3, CIB1, CIB3, CILK1, CILP2, CIMIP4, CIP2A, CISD1, CIT, CLCNKA, CLDN1, CLDN12, CLDN5, CLDND2, CLEC12B, CLEC16A, CLEC7A, CLEC9A, CLIP1, CLMN, CLSPN, CLSTN1, CLU, CLYBL, CMPK2, CMYA5, CNGA3, CNGB3, CNKSR1, CNTF, CNTN5, CNTNAP4, COA4, COASY, COCH, COG1, COG5, COG6, COL15A1, COL22A1, COL27A1, COL28A1, COL4A4, COL5A1, COL6A2, COL6A6, COL7A1, COL9A3, COMP, COPA, COPS9, COQ5, COQ6, COQ8B, CORIN, CPA1, CPB1, CPLANE1, CPLX3, CPT1B, CR2, CRADD, CRAT, CRCP, CREB3L3, CRELD1, CRHR2, CRISPLD1, CRPPA, CRYAB, CRYBA4, CRYBB1, CRYBG3, CRYGC, CRYL1, CSF1R, CSKMT, CSMD2, CSMD3, CSNK1G3, CSNK2A3, CST5, CST9, CTAGE1, CTHRC1, CTRB2, CTSE, CTSZ, CUX1, CXCL8, CXCR1, CYB5D1, CYLC2, CYP2C18, CYP2R1, CYP2S1, CYP3A4, CYP3A5, CYP8B1, DAAM2, DAO, DAOA, DARS2, DBF4B, DBH, DCAF4, DCD, DCDC1, DCDC2B, DCHS2, DCLK2, DCLK3, DCLRE1A, DCSTAMP, DCT, DCTN3, DCTN6, DDC, DDIT3, DDR2, DDX11, DDX27, DDX28, DEFB131A, DELE1, DENND2C, DENND4A, DENND4B, DENND5A, DENND6A, DERA, DFFB, DGCR8, DGLUCY, DHRS2, DHRS3, DHRS4, DIABLO, DICER1, DIPK1B, DIS3L, DIS3L2, DISP1, DLC1, DLK1, DLX2, DMBT1, DMTF1, DMXL1, DNA2, DNAAF1, DNAAF10, DNAAF3, DNAH11, DNAH12, DNAH2, DNAH3, DNAJA4, DNAJB13, DNAJC6, DNASE1, DNPEP, DNPH1, DNTT, DOCK6, DOCK8, DOK5, DOK6, DOLPP1, DPEP3, DPH1, DPP10, DPRX, DPYS, DPYSL3, DRC11, DSC1, DSC3, DSG4, DUOX2, DUS1L, DUSP11, DUSP12, DUSP15, DUSP16, DUSP29, DYSF, DZIP1, E2F2, EBLN2, ECHDC2, ECM1, ECM2, ECSIT, EEPD1, EFCAB14, EFS, EGFL7, EGFR, EHBP1L1, EHD1, EHD2, EHD4, EIF2S3B, ELAC1, ELL2, ELOVL2, ELP1, EMC9, EMILIN3, EMP3, ENAM, ENDOU, ENGASE, ENTHD1, ENTPD2, ENTPD3, ENTPD4, ENTREP1, EOGT, EOMES, EP300, EPB41, EPB41L2, EPB41L4A, EPB42, EPPK1, EPRS1, EPS15L1, ERAL1, ERBB3, ERC1, ERCC2, ERICH6B, ERMAP, ERP27, ESCO2, ESRRB, ESYT3, ETFA, ETHE1, EVX1, EXD1, EXD2, EXOC3L1, EXOC3L2, EXOC6, EXOC7, EXOSC3, EXOSC7, EXT2, EZH2, EZR, F10, F12, F13B, F2, F2RL2, FAABTP, FABP3, FAH, FAHD1, FAHD2A, FAM107B, FAM151A, FAM170A, FAM193B, FAM217A, FAM237A, FAM53A, FAM78A, FANCA, FARP1, FARP2, FARS2, FARSB, FASTKD3, FAT4, FAXC, FBLN1, FBN1, FBN2, FBN3, FBXL8, FBXO16, FBXO17, FBXO7, FBXW12, FCAMR, FCMR, FCN1, FCRL6, FDCSP, FDFT1, FER1L6, FERMT2, FERRY3, FFAR4, FGD3, FGF1, FGF12, FGFBP1, FHOD1, FIBCD1, FICD, FLG2, FLVCR2, FMN1, FMNL1, FMO2, FOCAD, FOSL2, FOXD4L1, FOXI1, FOXI3, FOXJ1, FOXK2, FOXL1, FOXO1, FPGT, FRRS1, FSD1, FSTL4, FTO, FUT2, FXN, FXYD1, FYCO1, FZD7, FZD8, GABBR2, GABRP, GAK, GALNT12, GALNT8, GARS1, GAS2, GASK1A, GATAD1, GATC, GBP2, GBP5, GBX1, GDF3, GDNF, GET4, GGCT, GHITM, GHR, GHSR, GJA10, GJB2, GJB5, GJC3, GJD2, GJD4, GKN2, GLB1L, GLE1, GLIS3, GLT8D2, GLYATL2, GMCL1, GMDS, GMPPB, GNA12, GNAI3, GNL3, GNPTAB, GOLGA2, GOLGA6D, GOLGB1, GOSR2, GOT1, GP1BA, GP2, GPR107, GPR137B, GPR17, GPR171, GPR37L1, GPR63, GPR65, GPR83, GREB1L, GRHPR, GRIA1, GRIA4, GRIK2, GRIK5, GRIN3A, GRIN3B, GRIP2, GRK4, GRK7, GRM4, GRM6, GRM8, GRP, GRTP1, GSAP, GSG1, GSTA5, GSTM2, GTF2IRD1, GTPBP3, GUCA1A, GUF1, GYG1, GZMA, GZMB, GZMH, H1-1, H2AC12, H2BC14, H6PD, HACD1, HAL, HAS1, HBB, HCK, HDAC4, HDHD5, HECTD3, HECTD4, HECW1, HELLS, HERPUD1, HGSNAT, HIBADH, HID1, HK3, HLTF, HLX, HMBS, HMGCL, HMGCS2, HMX1, HMX2, HMX3, HNF4G, HNRNPDL, HOXA5, HOXB7, HOXC4, HOXD3, HPS4, HPS5, HPX, HRG, HSCB, HSD17B7, HSPB2, HTN1, HTR3B, HTR3E, HTR6, HTRA4, HVCN1, IER3IP1, IFI44L, IFNA6, IFNA8, IFNGR1, IFNL3, IFT38, IFT57, IFT70A, IFT80, IL11RA, IL36B, IL36RN, IL9, IMPA2, INHA, INIP, INKA2, INO80C, INO80D, INPP5B, INPP5J, INSC, INSM1, INTS14, IPO13, IQCC, IQCE, IQCN, IRF3, IRS1, IRX3, ISCU, ISLR, ITGA2B, ITGA5, ITGA7, ITGA8, ITGA9, ITGAD, ITGB3, ITGB4, ITGB5, ITGB6, ITIH1, ITIH3, ITLN2, ITM2B, ITPR3, ITPRID1, ITSN1, IVD, IVL, IZUMO1, IZUMO4, JAK1, JAK3, JMJD4, JPT1, KAT5, KAT6B, KBTBD4, KBTBD8, KCNA4, KCNAB1, KCNC3, KCNG4, KCNH6, KCNH8, KCNJ13, KCNJ6, KCNK16, KCNK17, KCNQ4, KCNQ5, KCNT1, KCNU1, KCNV2, KCTD19, KCTD20, KDM5B, KDR, KDSR, KHK, KIAA0408, KIAA1191, KIAA1586, KIAA1755, KIF5B, KIFBP, KIFC2, KIFC3, KISS1R, KLB, KLC3, KLHL12, KLHL20, KLHL21, KLHL30, KLHL31, KLHL42, KLK10, KLK14, KLK4, KLKB1, KMT2A, KMT2D, KPNA5, KRAS, KREMEN1, KRR1, KRT13, KRT19, KRT24, KRT32, KRT36, KRT4, KRT73, KRT76, KRT77, KRTAP10-5, KYAT1, KYAT3, L3MBTL1, L3MBTL2, LAMB1, LAMB4, LAPTM4B, LARGE2, LARP1B, LARP7, LDB3, LDLR, LEFTY1, LETMD1, LGALS14, LGALS3BP, LGI4, LHX3, LIPT2, LMAN1, LMAN2L, LMBR1L, LMF1, LMX1A, LOXL2, LOXL3, LPAR3, LPAR5, LPAR6, LPP, LRBA, LRCH1, LRFN4, LRIG1, LRIG3, LRPAP1, LRPPRC, LRRC40, LRRC69, LRRC74A, LRRC75A, LRRIQ1, LRRK2, LRRN4CL, LRTM1, LRTM3, LRWD1, LSG1, LSMEM1, LSR, LTAP1, LTBP3, LY96, LYG2, LYPD1, MAD2L1, MAFB, MAGI3, MAIP1, MAK, MAMDC4, MAN2B1, MANSC1, MAP1LC3B, MAP2K2, MAP3K1, MAP3K11, MAP3K14, MAP3K19, MARCHF4, MARS2, MASP1, MATCAP2, MATN1, MBLAC1, MCC, MCHR1, MCM3, MCM5, MCM6, MCM8, MCMDC2, MCPH1, MCRS1, MEAK7, MEFV, MEGF8, MEN1, METTL21C, METTL23, METTL2B, METTL8, MFNG, MFSD12, MFSD2A, MFSD2B, MGAT1, MICALL2, MIIP, MINDY1, MINDY3, MINK1, MIP, MIPOL1, MLIP, MLLT10, MLLT11, MMP10, MMP19, MMP7, MMS19, MNDA, MOCS3, MOK, MON2, MOSPD3, MPLKIP, MPZL2, MR1, MRPL19, MRPL36, MRPL38, MRPS33, MRTO4, MS4A12, MS4A5, MS4A6E, MS4A8, MSH2, MSR1, MST1, MT1HL1, MT4, MTAP, MTCL1, MTERF1, MTERF2, MTHFSD, MUC15, MUS81, MX1, MYADML2, MYH10, MYH15, MYH3, MYH9, MYL1, MYL11, MYL2, MYL6B, MYO15A, MYO1D, MYO1E, MYO5B, MYO5C, MYOM1, MYORG, MYRFL, N4BP1, NAA11, NAAA, NAF1, NAGLU, NAGS, NALCN, NARS1, NAT8, NAV3, NBEA, NBEAL1, NBEAL2, NBPF3, NCAM2, NCAPD3, NCAPG, NCMAP, NCR3LG1, NDOR1, NDST2, NDUFA9, NDUFAF1, NDUFAF5, NDUFS2, NDUFS3, NDUFV1, NECAP2, NEDD4, NEK11, NEK4, NEK5, NELL1, NFAT5, NFKBIA, NFXL1, NHLRC3, NIBAN3, NIF3L1, NIPA1, NIPAL1, NIPAL3, NKAPL, NKG7, NKIRAS2, NKX1-2, NKX3-1, NKX6-3, NLGN2, NLN, NLRC3, NLRP11, NLRP12, NME3, NME8, NMNAT1, NMS, NOBOX, NOC4L, NOL6, NOP58, NOXO1, NPHS1, NPHS2, NR0B2, NR2C2, NRG1, NRIP1, NRL, NRP2, NTN1, NTRK1, NTSR2, NUDT15, NUDT17, NUDT7, NUFIP1, NUP107, NUP42, NUP54, NXPE2, OARD1, OBSL1, ODAD4, ODF2, ODF2L, OGA, OGFOD1, OLFM3, OPRK1, OPTC, OR10A2, OR10H4, OR11H4, OR1E1, OR1J1, OR1L3, OR1L4, OR1Q1, OR2A12, OR2B2, OR2M5, OR2T33, OR2V2, OR4A15, OR4C3, OR4C6, OR4D5, OR51B2, OR51B5, OR51M1, OR52E6, OR56A3, OR5AR1, OR5AS1, OR5B17, OR5I1, OR5L2, OR5M3, OR6C65, OR6C70, OR6C75, OR6Q1, OR8B12, OR8G5, OR8J3, OR9Q2, ORC3, OSBPL1A, OTOA, OTOG, OTUD4, OTX2, OVCH1, OVGP1, OXA1L, OXNAD1, P2RX4, P2RX6, P2RY13, P3H3, PACC1, PADI6, PAFAH2, PAH, PALLD, PANK2, PANX2, PAOX, PAPOLB, PARD3B, PARK7, PARL, PARVA, PAX4, PCDH12, PCDH9, PCDHA11, PCDHA2, PCDHA5, PCDHA7, PCDHAC1, PCDHB10, PCDHB11, PCDHB5, PCDHGA10, PCDHGA12, PCDHGA4, PCDHGA7, PCDHGA8, PCDHGB5, PCDHGC5, PCNX2, PCNX4, PCOLCE, PCOLCE2, PCSK2, PCSK5, PCSK7, PDCD4, PDE12, PDE1C, PDE4C, PDE4D, PDE7A, PDE8A, PDGFRA, PDHA2, PDHB, PDHX, PDK4, PDLIM7, PDPR, PDZK1, PEX10, PEX6, PEX7, PFKFB3, PGAP6, PGF, PGLS, PGLYRP4, PGM2, PHF12, PHKG2, PHLDA1, PHLDB1, PHLDB2, PHOSPHO2, PI4KA, PIEZO2, PIGS, PIKFYVE, PILRB, PINK1, PINX1, PIP5KL1, PIPOX, PKD1L3, PKD2L1, PKDREJ, PKHD1L1, PKNOX1, PKP2, PKP3, PLA1A, PLA2G2C, PLA2G4F, PLAAT1, PLAT, PLB1, PLBD2, PLCXD2, PLEC, PLEKHF1, PLEKHG5, PLEKHG7, PLEKHH2, PLK5, PLOD2, PLPP4, PLSCR1, PLXDC2, PLXNA4, PLXND1, PM20D1, PMF1, PNPLA5, PNPLA7, PNPLA8, POC1A, PODN, POFUT3, POGLUT3, POLA2, POLG, POLL, POLN, POLR1G, POLR2B, POLR2F, POSTN, POTEA, POU4F3, POU5F2, PPARD, PPEF2, PPID, PPIL4, PPIP5K1, PPOX, PPP1R14D, PPP1R3E, PPP6C, PPT1, PRAM1, PRC1, PRDM16, PRDM5, PRKAG1, PRKAR1A, PRKAR2A, PRKCH, PRKD1, PRLHR, PRLR, PRMT3, PROC, PRODH2, PROKR1, PROM1, PRPF6, PRPH, PRR15, PRR29, PRR5L, PRR9, PRRG2, PRSS12, PRSS16, PRSS23, PRSS27, PRSS3, PRSS38, PRSS48, PRSS56, PRSS57, PRUNE2, PSAT1, PSEN1, PSMB4, PSMC5, PSTPIP1, PTCD2, PTCH1, PTCH2, PTF1A, PTGR3, PTK7, PTPN18, PTPN21, PTPN23, PTPN3, PTPRJ, PTPRQ, PTPRS, PTRH1, PTTG2, PUSL1, PXN, PYGB, QPCTL, QTMAN, RAB11FIP1, RAB21, RAB23, RAB25, RAB44, RAB7A, RABEPK, RABGAP1L, RABL2A, RAD54L, RAD9B, RANBP3L, RAP1GAP, RAP1GDS1, RAP2B, RASA3, RASAL3, RASGEF1B, RASSF1, RAX2, RBBP8, RBBP8NL, RBKS, RBL1, RBL2, RBM20, RBM24, RBM44, RBSN, RCC2, RDH8, RECK, RECQL5, REEP4, REG1B, RELCH, REPIN1, RET, RFC1, RFNG, RFPL1, RGCC, RGPD4, RGSL1, RHBDD1, RHBDD3, RHOBTB3, RHOT2, RLIG1, RLN3, RMDN2, RND2, RNF144B, RNF145, RNF168, RNF181, RNF25, RNF31, ROBO3, RORB, RP9, RPAP3, RPF1, RPL10L, RPL28, RPL3, RPL5, RRAS, RREB1, RRM2B, RRP1, RRP9, RSAD2, RSBN1, RSPH9, RTN2, RUFY3, RUFY4, RUNDC1, RUNX1T1, RUNX2, RYR1, S100P, SACK1D, SACS, SALL2, SAMD12, SAMD3, SAMD5, SARDH, SARM1, SAXO6, SBK2, SC5D, SCD5, SCN7A, SCN9A, SCNN1B, SCRN3, SDAD1, SDHA, SEBOX, SEC14L2, SEC22C, SEC23A, SEC31B, SELL, SEMA3C, SEMA3D, SEMA4A, SEMA4D, SEMA5A, SEMG2, SEPTIN12, SERAC1, SERPINB2, SERPINB6, SERPINC1, SERPINE1, SETD5, SETX, SFI1, SFR1, SFTPA1, SGCB, SGCZ, SH2D3A, SH2D4B, SH3D19, SH3PXD2B, SH3RF1, SH3RF3, SHC4, SHMT1, SHOC1, SHPRH, SI, SIGLEC1, SIPA1, SIPA1L2, SIRPB2, SIRT5, SKAP1, SKP2, SLC10A1, SLC10A5, SLC12A1, SLC12A3, SLC12A4, SLC12A5, SLC12A6, SLC15A2, SLC15A5, SLC16A12, SLC16A13, SLC17A4, SLC19A3, SLC20A1, SLC22A12, SLC22A15, SLC22A16, SLC22A2, SLC22A4, SLC25A15, SLC25A17, SLC25A22, SLC25A4, SLC25A40, SLC26A2, SLC26A6, SLC26A7, SLC28A2, SLC28A3, SLC29A1, SLC2A2, SLC2A4, SLC2A6, SLC2A8, SLC2A9, SLC31A2, SLC35B1, SLC35B4, SLC36A2, SLC39A4, SLC3A2, SLC43A1, SLC44A2, SLC46A1, SLC46A3, SLC47A1, SLC47A2, SLC4A11, SLC4A9, SLC52A1, SLC5A11, SLC5A4, SLC5A9, SLC67A2, SLC68A1, SLC6A15, SLC6A6, SLC71A2, SLC7A2, SLC9B1, SLCO1A2, SLCO6A1, SLFN12, SLFN14, SLIT2, SLIT3, SMAD6, SMARCA2, SMARCA4, SMARCAL1, SMC4, SMCR8, SMG1, SMIM1, SMPD1, SMYD3, SNAP29, SNCG, SNF8, SNRNP35, SNRPA, SNTG2, SNX11, SNX13, SOCS5, SORCS2, SORL1, SOX5, SP140, SPAG1, SPAG17, SPATA18, SPATA24, SPG11, SPG21, SPICE1, SPIDR, SPINK4, SPINT3, SPIRE2, SPNS3, SPOCD1, SPOUT1, SPTB, SPTBN5, SPTLC3, SRI, SRP54, SRR, SRRD, SSX2IP, STAB1, STAC, STEAP1B, STK32A, STMND1, STOML3, STPG1, STPG3, STRADA, STRBP, STRN4, STX10, STX16, STX19, STYK1, SUFU, SUGCT, SULT1C2, SULT1C4, SULT1E1, SULT4A1, SUN1, SUN3, SUPT3H, SURF2, SUZ12, SVEP1, SYNC, SYNGR3, SYNJ1, SYNM, SYT10, SYT11, SYT12, SYTL2, SYTL3, TAAR9, TACR1, TADA3, TAF1D, TAF6, TAFA4, TAOK1, TAS1R3, TAS2R1, TAS2R38, TAS2R60, TBATA, TBC1D10C, TBC1D23, TBC1D30, TBCD, TBX15, TBX19, TBX2, TBXAS1, TBXT, TCHP, TDP1, TEK, TEKT1, TENM2, TENM3, TENM4, TEX26, TFAP2E, TFB1M, TFPI2, TGDS, TGFBR2, TGM5, THAP3, THBS2, THEMIS2, THNSL1, THSD7B, THY1, TIMM10, TIMP2, TIMP3, TINAGL1, TINF2, TIPIN, TLR2, TM4SF18, TM9SF2, TMC8, TMEM106C, TMEM116, TMEM129, TMEM131, TMEM138, TMEM144, TMEM147, TMEM169, TMEM175, TMEM185B, TMEM232, TMEM235, TMEM243, TMEM269, TMEM270, TMEM41B, TMEM59, TMEM62, TMEM69, TMEM70, TMEM94, TMIE, TMPRSS3, TMX3, TNC, TNFRSF10C, TNFRSF10D, TNFRSF11A, TNFRSF11B, TNFRSF21, TNFRSF4, TNFSF10, TNIK, TNNT1, TNS4, TOM1L2, TONSL, TOR2A, TOR3A, TP53, TP53I3, TPM4, TPRA1, TPSAB1, TPSG1, TPTE, TRAP1, TRAPPC11, TRAPPC2B, TRAPPC3L, TRAPPC4, TRAPPC6A, TRDN, TREH, TRIM22, TRIM49B, TRIM50, TRIM54, TRIM59, TRIM60, TRIML1, TRIO, TRIP4, TRMT1, TRMT10C, TRMT61B, TRPM2, TRPV2, TRPV3, TRPV4, TSEN2, TSGA10IP, TSKS, TSLIG3B, TSPAN10, TSPAN12, TSPAN17, TSPAN32, TSSC4, TSSK2, TSSK4, TTBK1, TTC19, TTC39B, TTC8, TTK, TTLL2, TTLL9, TUBA3E, TUBB4B, TUBGCP2, TUSC2, TVP23B, TXK, TXLNA, TXLNB, TXNDC11, TXNDC16, UBE2Q2, UBE2W, UBL4B, UBL5, UBR1, UBXN6, UBXN8, UCKL1, UCMA, UCP3, UEVLD, UFSP1, UGGT2, UGT1A1, ULBP2, UNC13C, UNC45B, UNC50, UNC5C, UNC93A, UPB1, UPK1A, UQCRB, UQCRC1, URM1, USH1C, USH1G, USP29, USP36, USP38, USP45, USP54, UTP23, UTP6, UTS2B, UXS1, VAT1L, VDR, VEGFA, VEPH1, VIT, VLDLR, VPS37A, VPS37C, VPS39, VPS41, VRK2, VRK3, VRTN, VWA8, VWF, WDFY3, WDR1, WDR19, WDR25, WDR33, WDR49, WDR6, WDR7, WDR83, WDR86, WDR87, WFDC13, WFIKKN1, WFIKKN2, WHAMM, WIPF2, WLS, WNK4, WNT16, WNT2, WNT3A, WRAP73, WWOX, XIRP2, XKR7, XPO7, YIF1A, YME1L1, ZACN, ZBED6, ZBTB47, ZC2HC1B, ZC3H14, ZCCHC9, ZDHHC11, ZDHHC13, ZDHHC19, ZDHHC24, ZDHHC7, ZEB1, ZFAND4, ZFP1, ZFP2, ZFP28, ZFP62, ZFP64, ZFP69, ZFP69B, ZFTRAF1, ZFYVE16, ZFYVE19, ZFYVE21, ZHX3, ZIC5, ZIK1, ZKSCAN8, ZNF107, ZNF133, ZNF136, ZNF154, ZNF16, ZNF17, ZNF181, ZNF200, ZNF224, ZNF232, ZNF256, ZNF257, ZNF267, ZNF268, ZNF274, ZNF283, ZNF285, ZNF334, ZNF345, ZNF407, ZNF418, ZNF431, ZNF433, ZNF44, ZNF440, ZNF461, ZNF469, ZNF471, ZNF474, ZNF486, ZNF491, ZNF493, ZNF529, ZNF571, ZNF589, ZNF595, ZNF596, ZNF599, ZNF600, ZNF611, ZNF613, ZNF615, ZNF671, ZNF675, ZNF681, ZNF683, ZNF687, ZNF727, ZNF729, ZNF732, ZNF774, ZNF776, ZNF778, ZNF780B, ZNF782, ZNF785, ZNF793, ZNF80, ZNF816, ZNF837, ZNF846, ZNF92, ZPLD1, ZSCAN10, ZSCAN12, ZSCAN16, ZSCAN32, ZSWIM1, ZUP1, ZYG11B
